Paper: PMC8896345 (part 2 of 2)
Gene lists read by software from the paper's tables and supplementary files (Rummagene). Names were converted to human gene symbols, whatever the organism studied; row order is not kept.

Column: Table_1.xlsx-OVCAR_Shear-T_Gene_names
Caption: Click here for additional data file
Genes (6): ARHGEF17, ADAM9, SIPA1L3, CTPS1, SQSTM1, RAI14

Column: Table_1.xlsx-SKOV_Shear-T_Gene_names
Caption: Click here for additional data file
Genes (6): KLC2, AKAP8, TP53BP1, OXR1, CLIP1, ASAP1

Column: Table_1.xlsx-OVCAR_Hypoxia-T_Gene_names
Caption: Click here for additional data file
Genes (6): MCM3, CAVIN1, SCRIB, CTNND1, CCDC6, CTTN

Column: Table_1.xlsx-SKOV_Hypoxia-T_Gene_names
Caption: Click here for additional data file
Genes (6): DOCK7, RAF1, ERBB2, ARHGEF12, AKT2, PHLDB2

Column: Table_1.xlsx-OVCAR3_Hypoxia_Phosphopeptides-Gene; Table_1.xlsx-OVCAR3_Shear_Phosphopeptides-Gene
Caption: Click here for additional data file
Genes (1008): CTNNA2, PAK2, C6orf132, FNIP1, CTPS1, SIPA1L1, AHNAK2, EML4, RIC8A, SETX, YAP1, KIAA1143, ENAH, USO1, IWS1, PPIG, SPEN, UPF1, YTHDF1, USP16, MFAP1, ATXN2L, IBTK, GORASP2, VPS13D, DCP1A, KDM5C, TMOD3, SH3BP5L, AP2M1, PHKB, BAIAP2, LASP1, AFDN, DNAJC2, CTTN, UNC93B1, SETD2, CDC26, NOTCH2, RALGPS2, EIF5, THUMPD1, RANBP2, KDM1A, CCDC6, PHF10, ZNF609, SPTBN1, SCRIB, UVSSA, RALY, BOD1L1, FHDC1, DIDO1, QSER1, MYEF2, TNK1, RANBP1, ADGRG1, NIBAN2, RPS17, NOP14, ZMYM4, TOMM22, EIF2B5, MACC1, U2AF2, PDS5B, VPS13C, CIC, CHAMP1, SLC34A2, EIF5B, NPM3, WAPL, FUNDC1, CFL1, MAP4K2, RAB11FIP1, HIRIP3, KLC2, PRPF40A, GPATCH1, RCOR1, GOLGB1, GPALPP1, CLDN3, EIF6, STK26, NOLC1, PWP2, ACACA, CDC42EP4, FANCM, HLCS, PTPN12, SMARCA4, MAST2, SF3A1, CSNK1D, ZDHHC5, PHC3, EIF4G1, XPC, EME1, CEP350, OSBPL11, SH3KBP1, LMO7, LPIN3, FOXP1, RAF1, TRIOBP, SPICE1, RHBDF2, GCFC2, GINS2, PRPF38A, SACK1H, CCNYL1, SEC22B, TLN1, HMGCS1, KIF21A, TOM1L1, ERBB2, ACBD5, GTF3C1, PHF2, SUZ12, TSLIG2, RANGAP1, EPHB2, PRMT3, PSRC1, PKM, PRR12, PRPF31, EBAG9, RPRD2, BCL9, GAPVD1, ROCK2, TNS3, WDHD1, EPHA2, C9orf85, GIT2, DOCK7, CLNS1A, RBL1, PTMS, GSE1, RICTOR, COPA, UTP3, RPAP3, TGIF1, RBM15, CRK, NIFK, MARK3, SAP30L, PPP6R1, DKC1, CLSPN, RPS3A, GBF1, DDX41, SH3BP4, TMCC3, HBS1L, LARP1, CCDC8, NFXL1, WNK2, MAP3K2, HELLS, CDK12, PTPN13, GCC1, TRAF2, TSC2, PPP6R3, CCAR2, RTN3, NIPBL, WASL, TBC1D10B, COPB2, NCOR1, NOC2L, KLC1, MED1, CDK11A, SCAF1, UBAP2L, MED24, TJAP1, SLC7A6OS, JRKL, SAC3D1, RPLP0, PRRC2B, ZNF106, MIDEAS, MARCKSL1, KMT2C, CYBC1, ERCC6, WRAP53, ZC3H13, MEPCE, MTUS1, CDCA3, CHTF18, TOR1AIP1, TANC1, PRKAB2, MTMR2, PCBP1, TMEM87B, FAF1, CNN3, ATP2B1, MPRIP, NFIB, LRRC47, RIPOR1, RIF1, CNOT12, MAP7, FAT2, SAMD4B, CD2AP, NUP107, FUS, PPP1R14A, NCOR2, SALL2, CTNNB1, GATAD2A, NF1, CARHSP1, GTPBP4, ESF1, AKAP8L, DSG2, SF1, PRKCI, NUP98, NOP56, RRP1B, EIF3E, COG3, MPDZ, SAP30BP, FOSL2, DVL1, MACROH2A1, MAP4, EEF2K, RPTOR, FOXK2, DYNC1LI2, WBP11, SASH1, ARID4B, KIF1A, RRBP1, MATR3, HERC2, VTI1A, MINDY2, HDAC2, SRPK1, STRAP, DDX46, TJP2, UBR4, SF3A3, CEBPZ, MAP2, PAK4, RBM8A, UBXN7, CAMSAP2, ZBTB1, NFATC2IP, RRP12, EFTUD2, EMD, PLCB4, RBM5, ARHGEF5, SNX1, DNAJC1, ERF, TOP2A, FLII, FAM117B, EXOC1, BBX, TRIP11, EIF4EBP1, PIAS1, MARCKS, ZMYND8, RSL1D1, ANXA2, ARK2N, C19orf33, CSRP1, IGF2R, PHF8, COIL, SKA3, TBC1D15, KCMF1, TNRC6B, KPNA3, FCHO2, SYNRG, MIS18BP1, MISP, RIOK3, ARHGAP29, HNRNPU, ABCF1, TFG, PPAN, HNRNPC, MAP1A, LIMA1, EIF3D, EEF1B2, SKIC2, YWHAZ, SVIL, USP8, PBRM1, NOP2, TARBP2, NDUFV3, RUNDC1, EPRS1, LUZP1, CLIP1, DDX42, AHCTF1, PCNP, XRN2, ANK2, NUP133, ZC3HAV1, ADAM9, SEPTIN9, PGRMC1, TTLL12, RAD9A, FOXK1, CDK2, PTK2, GFPT1, PBK, FRMD5, ILKAP, RETREG2, SRRM2, IRS2, ZFYVE19, NUP205, LMBRD1, PHF6, CAST, SON, EIF4ENIF1, EDC4, FAM174C, PA2G4, CDC42EP3, PSIP1, ATRX, ALS2, UTP14A, SSBP3, WDR75, RRAGC, ATXN2, NPM1, RTN4, NUFIP2, CABLES2, LMNA, PFKFB2, SUPT5H, RNF113A, SDAD1, XRCC4, MTA1, MTCL2, OSBPL10, KANK2, BYSL, GRAMD2B, GIT1, LYN, RRP8, HDAC1, NCAPG, RAD54L2, PRKCZ, PPP1R12A, GRAMD1A, CRTC1, ELAVL1, PTGES3, RPRD1B, SRRM1, ARHGEF11, FXR2, GATAD2B, FTSJ1, MYL12B, AHDC1, TLK1, PPFIBP1, SP100, LTV1, DDX20, RPS6KC1, CCDC86, SAFB, PHLDB2, ATAT1, DDX1, ERBIN, RSF1, LARP4B, YTHDF2, SPINDOC, WAC, NOL8, BCL9L, TMCC1, TPX2, CHERP, KIF4A, TRIM56, CLTC, FAM169A, EAPP, MCM3, OSBPL2, STRIP1, FNBP1L, ETV6, NDC1, FUBP1, RETREG3, WASHC2A, SF3B2, PAFAH1B2, MAP3K7, KSR1, MIA2, HTT, CTR9, KNOP1, MYO18A, ANAPC1, PABIR1, SLF2, CREB1, SHROOM3, MECOM, SMCR8, HDGF, MTRES1, PPP1R2, SMARCA1, KANK1, GAS2L1, BRD1, LRRFIP1, TBC1D10A, PCBP2, PTPN2, AAGAB, RFC1, KHSRP, PHF14, SMN1, BCL11A, PAK1, GAB2, RPL22L1, LZTS2, APPL1, OTUD5, SYMPK, CEP43, ATG9A, PRKAR2A, KPNA4, CDK1, TMX1, TRIO, LARP4, NUP50, KAT8, NEMF, NUSAP1, LARP7, DST, PRKCA, GTF3C4, TP53BP1, EIF3K, KRI1, SFSWAP, MICAL1, NOP58, PATJ, PCM1, AP3D1, CLASP2, PDXDC1, ERCC5, KANSL3, CGN, SLC20A2, ARHGAP12, AKAP12, PBX2, NUP214, HDAC7, TRIR, SCAF11, HNRNPA2B1, UNK, HEXIM1, ZC3H4, ARFGAP2, TMEM201, SCEL, MAPK1, RBMS2, SRP72, MCL1, SRC, PTPN23, RIOK2, WDR62, PRP4K, TJP3, AATF, YES1, INCENP, PABPN1, DBN1, MPHOSPH8, AKAP8, SLC12A7, PTMA, DSTN, KCTD12, CASP7, SSRP1, STRN3, KMT2B, SEPTIN2, EEF1D, SRSF9, DYNC1LI1, KIDINS220, PURB, AGGF1, SF3B1, MCRS1, PCDH1, PATL1, FIP1L1, POM121C, BCLAF1, DGCR8, CAVIN1, DYNC1I2, TOX4, TMPO, TPD52, RMDN3, RABL6, EXOSC9, ATN1, PKN2, NOS1AP, PXN, TPMT, ARHGDIA, TFIP11, PFDN4, SACK1B, HCFC1, SH3RF1, TSSC4, ZNF608, GTPBP1, DDX54, PRKD3, GTF2F1, ZNF574, KRT18, DHX9, BZW1, TRAPPC10, RBM39, KIF23, CDH6, DDI2, PLEKHA5, EPPK1, ZCRB1, TFPT, NAP1L1, STAG1, BLTP3A, ZRANB2, EIF2S2, ROCK1, ARHGAP35, VAMP4, PGM1, ITGB4, SMG1, HSF1, SSR1, THRAP3, ATF7, PML, MED13, TTC7B, LIN9, CHTOP, CEP131, CENPF, CSTF3, DHX34, ACIN1, BET1L, POLR2A, POGZ, NUP153, DNMT1, IGF2BP2, BAZ1B, USP10, CC2D1A, PKP2, SLC4A1AP, CARMIL1, STK3, GPATCH2L, NSRP1, AKAP13, ERCC6L, PRPSAP2, PABIR2, CCNH, ABLIM1, OTUB1, ARHGEF28, STRN, ULK1, KLHL14, PKP3, TK1, ESYT2, NELFB, NAA30, MCM6, NAA15, UCKL1, FAM219A, CSNK2B, PPP4R3A, MTFR1L, XRCC1, USP15, CANX, MTX3, DNAJC5, ZC3HC1, PHLDB1, KCTD15, NUCLEOLIN, STMN1, CCDC85C, FTSJ3, RBM12, RRM2, RACGAP1, LMNB1, C2CD5, LIN54, ARMC1, MRE11, BCCIP, PHF12, PARD3, ALDH1A1, LMTK2, L1CAM, CDK11B, FASN, RANBP3, PPP4R2, DDX55, PDAP1, GPKOW, CAMSAP3, BRWD1, SAP30, PDPK1, CCDC97, TRIM33, MYH10, DSP, SSX1, KHDC4, AKT2, YY1, UBE4B, USP9X, SNRNP200, BAIAP2L1, BOP1, CHMP3, ADD3, SPAG9, ETV3, ZMYM2, PLEKHG2, STAG2, CALD1, SPIRE1, EIF3J, SDE2, LRP2, EIF3B, HNRNPUL1, OSBP, IFT38, SEC16A, CPD, DDX47, ABRAXAS2, RPLP2, UBXN2B, SMTN, PARD3B, RASAL2, MED14, SART1, RAI14, CPSF2, STIP1, TRIP12, ANKRD26, PTPRK, NCAPH, TGS1, DAXX, CHD7, TOP2B, WWTR1, MIA3, FOXP4, TNFRSF10A, MYBBP1A, PAICS, RALBP1, KCTD1, HSP90AA1, EIF3G, SQSTM1, BMP2K, AMOT, CRACDL, ZYX, TRIM24, RPLP1, PGM2L1, SMARCAD1, WNK1, NUMA1, RBM12B, TUBA1A, NECTIN3, ARHGEF17, VPS13A, CDC23, FAM177A1, NUP35, CCDC43, STK24, EIF4B, DNPH1, OTUD4, CASZ1, ADNP, YWHAQ, SUPT6H, CASP4, BACC1, KIF2A, NBN, PRRC2C, PSEN1, EAF1, RTF1, OCIAD1, PLEC, INF2, EIF4G2, ENTR1, NACA, ASMTL, YBX3, ZGPAT, NAA10, CDC42EP1, MTMR9, AHNAK, CELSR1, G3BP1, SIRT2, DLGAP5, FAM53C, PAXBP1, DCAF8, MYH14, MORC2, LIN37, ANKHD1, NAGK, DMXL2, CDK13, LSR, SIPA1L3, MDC1, ZC3H8, ANKRD28, ANP32A, SOWAHB, PELP1, AMOTL2, TGIF2, TPI1, GAPDH, TBC1D1, SMC4, FNBP4, G3BP2, UBE4A, ATAD2, ZFC3H1, FKBP15, U2SURP, C19orf47, PPHLN1, CEP170, REPS1, KAT7, ZNF185, RNF20, FAM133B, KIF13B, ARHGEF16, JUND, PAPOLA, CHD4, KPNA2, AFAP1, CSTF2, RPS6KB1, WASF1, CASKIN2, GRIPAP1, CLINT1, CDCA7L, PGM3, GPSM1, PHAX, RPS3, ARHGEF10, TPD52L2, HERC1, HACD3, PHIP, USP24, APC, HUWE1, CCNL1, LRFN1, ARFGEF2, NSUN2, LSM14A, NUCKS1, PNN, RBM14, MPHOSPH10, BZW2, CDC5L, SCAF4, CHCHD3, TMEM184B, TAF15, TRIM28, PGAM1, EHBP1, CTNNA1, RFX1, WIZ, PRRT3, TDP1, MCM2, ARFIP1, NAP1L4, SLC4A7, SIRT1, RRN3, DNTTIP2, PTPRJ, SMARCA5, NCBP3, SORT1, CHD8, RBM6, HNRNPDL, HLTF, EIF3C, TOP1, RBM19, BAG3, CEP170B, PRDM2, SRF, NCKAP5L, ATG4B, OSBPL8, NHSL3, CFL2, PCYT1A, SURF2, BRD2, CAAP1, UBE2O, EGFR, TJP1, GOLGA4, PRKAR2B, RELCH, NFATC2, TPR, LEMD3, EIF4EBP2, MAP1S, RREB1, LRBA, AGFG1, THOC5, UBE2Z, RBM15B, ARID1A, EVI5L, OSTF1, LIG1, ADGRL2, GIGYF2, SSH3, GINS4, TFAM, ESRRA, YJU2, CCDC12, HMGA1, FTH1, INTS3, INO80E, JPT1, PTPN14, LAD1, TCOF1, PRPF6, NONO, PEA15, FAM120A, GRIP1, UNG, HNRNPK, CTNND1, UBL7, MKI67, TACC2, ATP7A, NCAPD2

Column: Table_1.xlsx-SKOV3_Hypoxia_Phosphopeptides-Gene; Table_1.xlsx-SKOV3_Shear_Phosphopeptides-Gene
Caption: Click here for additional data file
Genes (1035): SEC16A, YWHAZ, TBC1D9B, SPINDOC, DPYSL3, WDHD1, BZW2, ATAT1, DDX42, HEXIM1, TLK1, GRB7, UNC13D, KIAA1143, EHD1, ANKS1A, KIAA0930, CHAMP1, KIF2A, PGM3, DARS1, PIAS2, TUT4, LIN37, SPAG9, PPAN, ARHGAP17, GORASP2, RANBP2, SVIL, GATAD2B, KLC4, TUBA1A, EHMT1, ANKRD11, SHKBP1, EPB41L2, RCOR1, SLC20A1, HNRNPUL1, FOXO3, GAK, CASKIN2, SCAF11, TARBP2, CHD4, CHAF1B, TGFB1I1, ADRB2, RALY, SP100, VDAC1, EXOSC9, NAP1L4, TAF7, FARP1, CLIP1, TGIF1, PARD3B, L1CAM, PRKAB2, ABCF1, RREB1, GPSM1, TOMM22, RPS6KA3, MDC1, ERCC6, GIT2, IBTK, C2CD5, ACACA, DCP1A, UVSSA, PRKAR2B, ACBD5, LMNB1, IFT38, ARAP1, OSBPL11, POM121C, MICALL1, ASAP1, ADCY9, PRPF31, ASF1B, NACA, SKA3, ZC3HC1, RSF1, UIMC1, CRYBG3, ATRX, AGFG1, EBAG9, CEP170, CARHSP1, YJU2, PLEKHA6, NAA30, PABIR1, HUWE1, RFFL, POLR2A, CCDC97, CCDC88A, CSNK2B, SPEN, RPS3A, TOR1AIP1, ZFYVE16, CFL2, PARP4, PALLD, ZNF609, JPT1, RAF1, ARMC1, R3HDM1, MAP4K4, CHMP3, ERBIN, WDR62, ARHGAP29, LMBRD1, INCENP, JRKL, GTSE1, MED13, SF3A3, NONO, AKT1, RBM14, MARCKS, AKT3, ARAP3, PNN, PRKCZ, SLC4A7, CASP4, RALGAPA2, PKP2, PITPNM1, CAMSAP3, ATAD2, USP11, PTPN13, TRIM24, TOX4, PHF14, WIZ, AGGF1, POLA2, MAP1S, EIF2S2, PRRC2C, PFKFB2, GAPDH, RRP8, KPNA3, ADAM9, FXR2, SCRIB, TMPO, COPB2, BRD4, TANC1, ZBTB1, ATXN2L, SUPT5H, CTR9, GRIPAP1, VCAN, EIF5, ARFIP1, TRIM28, CGGBP1, FUS, TGS1, HNRNPK, NPM1, EEF1B2, DVL1, CALD1, KDM1A, PCBP1, MATR3, NOLC1, NUP214, APC, RBL1, NDC1, CPSF2, NIFK, MAP7D1, MORC2, DSTN, BAIAP2L1, NAPRT, AKAP11, DYNC1LI1, THRAP3, PRPF6, SEPTIN9, PUM1, ZYX, PHAX, WASHC2C, FNBP4, TPMT, DDX20, PPP2R5E, EEF2K, FERMT1, MAP3K2, SKIC2, RPS6KA1, MED24, QSOX2, MIDEAS, RALGPS2, MAPK3, TRAPPC12, VPS13C, HERC1, SLC4A1AP, NFIB, DSP, PTGES3, PARN, BUB1, PHACTR4, LARP4B, CDC23, RAD9A, PHKB, MSL3, PLEKHA5, C19orf33, NPM3, YTHDF2, CSTF3, HLA-A, LASP1, BACC1, ROCK1, PITPNM3, EPHA2, NUMB, STARD3, GCC1, CCNL1, CARMIL1, CCDC12, RANGAP1, SHROOM3, UTP14A, MTMR2, ABRAXAS2, OSBPL10, CCAR2, AFAP1, MCM2, MIGA1, ANKHD1, FCHO2, CPD, SETD2, ENTR1, BET1L, EGFR, REPS1, EDC4, DCAF5, MAPK1, OTUD3, RPRD1B, NCAPD2, GIT1, CRTC3, PHF2, PRC1, PCBP2, RAB11FIP1, MFAP1, SF3B2, TNK1, LPIN3, TMX1, INF2, ARHGAP12, TBC1D15, ITPR3, EIF4EBP1, PHF8, SBNO1, USP24, COASY, USP47, RAD18, LSR, PAK1, ZDHHC8, GRAMD1A, PKN2, GPATCH1, TKT, TJP1, DOCK5, PRKCD, MTMR12, U2SURP, C7orf25, ADD3, CNOT12, TK1, WDR75, ST13, GOLGB1, MCM3, PURB, DLGAP5, KRI1, CLASP2, NCOR2, CSRP1, KPNA4, MTRES1, YY1, PPFIBP1, IRS2, UNK, MAP4, MCRS1, CELSR1, ADGRL2, TSC2, KIF4A, WAC, BRSK2, RNF113A, PKP3, PRKAR2A, PSRC1, HLTF, OSBPL8, ERCC5, UBXN2B, VCPIP1, MYH14, KHSRP, NOC2L, RC3H2, CKAP2, PTPN14, PTPN23, UBA1, CIC, STAG2, SHROOM1, SRC, PNMT, PLCB4, TASOR, RBBP6, PROSER2, DDHD1, RPS17, PPP4R3A, RIOK3, PLEC, STMN1, RBM19, CREB1, PRMT3, AKAP12, PDXDC1, PCNP, CAVIN1, NAP1L1, CDK1, USP10, NUP35, KIDINS220, OSBP, FTSJ1, NUP205, SYNRG, CDC25C, CHCHD3, CHERP, MTCL1, FOXP1, NCOR1, TBC1D10B, PBX2, PABIR2, CCDC86, RPTOR, FAM120A, MED1, GAS2L1, SEPTIN2, PRR12, XRCC4, PML, RALBP1, LMO7, GTPBP1, FAM169A, STRN, STRN4, CGN, RPS6KC1, TRIR, FKBP15, AKAP8, BRD1, SURF2, NIPBL, TOP2A, MYO18A, LARP4, CFL1, AHNAK, PPIG, LIMA1, ZMYM2, UBE4A, AHNAK2, CAAP1, FOXP4, LIMCH1, CDC26, EPRS1, SDCCAG8, TNRC6B, FOSL2, ANKRD28, ACIN1, NUSAP1, CAVIN3, XRCC1, SRGAP1, RPLP2, INPP5F, PCM1, DNTTIP2, RABL6, KLC1, RTN4, CENPF, SLAIN2, HMGA1, ASMTL, SF3A1, SAP30BP, MYBBP1A, RING1, TRIP12, DNAJC1, RBM15B, ANKLE2, MACROH2A1, RBM15, EIF4EBP2, EIF3E, ESYT2, MPHOSPH10, ZFP36L1, RIPOR1, GINS2, PPP6R1, MECOM, LRRC47, NUP133, NBN, FAM219A, SLX4, TLN1, HDGF, CDCA7L, SHCBP1, MTMR9, COG1, GBF1, PAPOLA, BZW1, SNRNP200, SUZ12, ZCRB1, NCAPD3, ATP2B1, SIRT2, MISP, CRTC1, PPP1R1B, TFIP11, HNRNPU, GINS4, NSRP1, MAST2, SPP1, EAF1, ARK2N, PPP1R13L, TFPT, STRN3, EMD, TRIO, ARHGAP21, TANC2, RAD54L2, UBE2O, YWHAQ, KIF23, YTHDF1, RB1, TP53BP1, DSG2, SRRM1, MACF1, XRN2, TPR, EIF3J, PA2G4, GPATCH2L, CEP135, SRP72, ATG9A, ZDHHC5, FAM174C, FAM177A1, EIF5B, MGRN1, MPHOSPH8, SPTAN1, DDX55, MCRIP1, SPIRE1, PSIP1, BRWD1, VIM, CHTOP, STRAP, STAT3, FTSJ3, ARHGEF10, GATAD2A, G3BP2, GFPT1, SCAF1, ZC3H13, KAT8, SMC4, CLINT1, UBL7, BRD8, LARP1, CLNS1A, SNX29, CANX, RAB11FIP5, TRIM33, TAB2, SMG1, SIPA1L1, OXR1, SH3KBP1, ARFGAP3, MAP3K20, SETD1A, TNS3, MAVS, WASL, AAGAB, DOCK7, VAMP4, DNAJC5, RUNDC1, DST, TRAF2, TCOF1, PPP1R12A, SIPA1L3, SASH1, SMTN, ANKRD26, POGZ, DIDO1, RELCH, SFN, AFDN, CDK13, RBM12B, THOC5, UNG, CTTNBP2NL, FIP1L1, HNRNPA2B1, LYN, PAICS, ERBB2, PRKD3, SETX, CHTF18, FNDC3A, CD2AP, SRFBP1, TJP2, PBRM1, SLC7A6OS, CEP350, PRKAB1, ZC3H7B, CCDC85B, LRBA, ZEB1, REEP4, SFSWAP, TMEM184B, BBX, OTUD4, APBB1IP, ARHGEF11, PAK4, SUPT6H, UBE4B, TPD52L2, FAM117B, HNF1B, NIBAN1, TRIOBP, ZC3H4, USP34, USP16, UTP18, MBD1, MAP3K4, FASN, RICTOR, DYNC1LI2, SAC3D1, SON, TGIF2, WAPL, NAA15, UNC93B1, CEP131, MST1R, RBM5, SMARCA5, SF3B1, STRIP1, IGF2BP2, KANK2, LTV1, RFC1, EME1, PTMA, SEC22B, EIF2B5, MFF, CKAP2L, IWS1, MINDY2, SMG9, RPS3, PIAS1, TMOD3, SMARCAD1, PHF6, SIN3A, MICAL3, KIF13B, DKC1, TSLIG2, NSUN2, TMEM230, MIS18BP1, ZMYND8, RRBP1, SSR1, FLNA, WASHC2A, ATAD5, MAP1B, GTPBP4, ZFP91, FOXK2, ARHGEF12, DPF2, KHDC4, IPO5, PWP2, EML4, PDPK1, NELFB, CEP170B, ZC3HAV1, ANKRD17, RELL1, ERCC6L, EIF3B, EXOC1, RACGAP1, PTPRK, CTPS1, RSL1D1, PKN1, MYL12B, MKI67, MAP2, ANAPC1, MLLT1, TAF15, MYZAP, PABPN1, RRM2, EIF3K, SSH3, HIRIP3, CTNNA1, SZRD1, PHRF1, RPLP0, CDK2, KNOP1, DYNC1I2, PRRC2B, KAT7, YAP1, CTNND1, SORBS3, HACD3, CAMSAP1, HOXB6, FNIP1, ATXN2, NEDD4L, LIG1, DHX9, LMNA, RRAGC, SAP30, EIF4G2, SRPK1, ADNP, HABP4, DAXX, EIF1AD, AHCTF1, ATF7, SAMD4B, TOP1, RBM6, NIBAN2, SIRT1, MYH10, SAFB, TTLL12, SQSTM1, ZGPAT, NOP14, GTF3C4, LARP7, GYS1, MAP3K7, EP400, JUND, NFXL1, JUNB, AATF, GPALPP1, BCLAF1, BMP2K, RANBP1, PTPN2, PRPF38A, NUP98, RPAP3, CERT1, CAST, RRP9, DDX3X, TACC2, SSRP1, MLXIP, ATN1, RANBP3, PGM1, ARHGAP35, GOLGA4, DGCR8, RAPGEF6, VAMP3, MRE11, APPL1, KPNA2, EIF4B, TMCC1, SRRM2, SNX1, PSEN1, RPL22L1, NHSL3, SF1, TPI1, TNFRSF10A, FRMD6, LARP1B, CERS2, KIF21A, NCAPG, SCAF4, NOTCH2, PSMD4, MPRIP, NFATC1, CNN3, STK24, AXL, CD2BP2, EEF1D, KMT2B, RPLP1, TOP2B, PTK2, PRKCA, BCL9L, TOB2, PPP6R3, NES, VANGL1, SDAD1, GTF3C1, STK3, NUCLEOLIN, DDX41, PATL1, NUP153, KDM2A, EIF3G, SHC1, YBX3, ITGB4, CRK, GTF2F1, SPTBN1, PLCD3, SNRNP70, DNPH1, ARID4B, SLC26A2, ANLN, HTT, CC2D1A, SH3BP5L, ESF1, RIC8A, LEMD3, PRPF40A, OSTF1, NUCKS1, UBE2Z, AKAP8L, QSER1, CDK12, AP3D1, USP9X, ELAVL1, CAV2, ATG4B, BCL7C, RRN3, PFDN4, RAI14, MIA3, DCDC2, UPF1, MET, PPP1R2, THUMPD1, SYDE1, ACD, AJUBA, SAP30L, COPA, HDAC1, KCNK1, CEP43, ITPRID2, ITGA5, JPT2, CAVIN2, RBM39, G3BP1, FOSL1, PHLDB2, PINX1, EAPP, OTUD5, CTTN, SRSF9, DDX46, NEDD1, BRD2, ARHGEF5, KCTD1, ARHGEF35, GPKOW, MTX3, DEPDC1B, ERF, EIF3D, ZNRF2, BOD1L1, NAGK, BRF1, RFX1, KLF16, VTI1A, FOXK1, DENND4C, DHX34, HDGFL3, PHC3, RETREG3, PHF10, PXN, SMN1, MYO9B, ARHGAP11A, ARFGEF2, HJURP, IGF2R, FAM53C, STAG1, GAPVD1, DDX54, HDAC2, PBK, UTP3, ATG2B, PLEKHG3, LSM14A, BOP1, PAK2, U2AF2, BAG3, MAP4K2, PATJ, ANKS3, CDCA3, DGKH, PHLDB1, GRAMD2B, TPX2, ALS2, NOP56, HCFC1, FTH1, SACK1H, ZFC3H1, ZFYVE19, ETV3, RTN3, GIGYF2, GCFC2, DBN1, RETREG2, DSN1, MEAF6, STK26, ZRANB2, CSTF2, C9orf85, CLSPN, UFD1, ARHGAP23, EFTUD2, KLC2, NOP58, EIF4ENIF1, USP8, XPC, DVL3, MICAL1, ARHGAP5, PCDH1, TTC7B, UBR4, WWTR1, AMOTL2, NAA10, CEP97, AP1M1, KRT18, TNIP1, RBM12, CDC42BPB, C1orf116, AKT2, SLC20A2, KDM5C, PCYT1A, AP2M1, EIF3C, ARHGEF17, CHD8, RAVER1, ROCK2, SDE2, RASAL2, CPEB2, EHBP1, NUMA1, RRP1B, SRF, ZNF185, PARD3, PRPSAP1, PRP4K, PAXBP1, LUZP1, RBL2, USP15, PAWR, YES1, CCNYL1, AKAP13, SERBP1, UBXN7, NUFIP2, NFATC2IP
